Paper: PMC8613260
Gene lists read by software from the paper's tables and supplementary files (Rummagene). Names were converted to human gene symbols, whatever the organism studied; row order is not kept.

Column: 41420_2021_758_MOESM2_ESM.docx-0-Gene
Caption: details, see Supplemental Materials and Methods. Sequences of primers were shown in Supplementary Table S**1**  Supplemental Tables
Genes (7): CLDN5, GAPDH, HNF4G, KMT2A, RPL32, TJP1, YBX2
